Paper: PMC9411814
Source: Rummagene, which extracts columns of genes from supplementary tables. Genes are given as human symbols even where the study used another organism, and not in the table's order.

Column: Table7.XLSX-Sheet1-Unnamed_1; Table5.XLSX-Sheet1-Supplementary_Table_S5_The_common_targets_of_A_P_in_melanoma_treatment
Caption: Click here for additional data file
Genes (70): ABCB1, ABL1, ACVR1, AHR, AKR1B10, AKT1, ALK, APEX1, ATM, AURKA, BCL2, BRAF, CAPN1, CDK2, CDK4, CHEK2, CYP1B1, EGFR, EP300, ERBB2, ERCC5, ESR1, FASN, GLO1, HDAC2, HDAC6, HIF1A, HSP90AA1, HSPA1A, IL2, IL6, JUN, KDM1A, KDM4A, KDM4C, KDR, KIT, MAPK1, MAPK14, MAPK3, MAPK8, MCL1, MDM2, MET, MMP1, MMP2, MMP9, MTOR, NFKB1, NGFR, PARP1, PIK3CA, PIK3CB, PIK3CD, PIK3CG, PLK1, PPARD, PPARG, PTGS2, PTPN11, RAF1, SIRT1, SYK, TERT, TLR4, TNF, TP53, TYR, VDR, WEE1

Column: Table4.XLSX-C0025202-Supplementary_Table_S4_The_therapeutic_gene_targets_for_treating_melanoma
Caption: Click here for additional data file
Genes (446): ABCB1, ABCB5, ABL1, ACD, ACER3, ACTB, ACVR1, ADAMTS20, AHR, AKR1B10, AKT1, AKT3, ALDH1A1, ALDH1A3, ALK, ANKRD11, ANKRD36B, APAF1, APEX1, ARHGAP24, ARL2, ARL5B, ARNT, ASF1A, ASIP, ATF1, ATF2, ATM, AURKA, B2M, BAP1, BARD1, BATF2, BCL2, BDNF, BMI1, BPIFA3, BRAF, BRCA1, BRCA2, BRIP1, BSG, BZW1, C11orf68, CAPN1, CASP10, CASP3, CASP8, CBS, CCDC63, CCL2, CCND1, CD163L1, CD274, CD44, CD47, CD63, CD80, CD82, CDC50B, CDK10, CDK2, CDK4, CDK5RAP1, CDKAL1, CDKN1A, CDKN1B, CDKN1C, CDKN2A, CDKN2B, CEACAM1, CHEK2, CLNS1A, CLPTM1L, CLU, CNNM1, COL2A1, CP, CPT1C, CRYBG1, CSF2, CSF3, CSPG4, CST6, CTAG1A, CTAG1B, CTH, CTLA4, CTNNB1, CTSC, CTXND2, CUBN, CUL3, CUX1, CXCL1, CXCL10, CXCL8, CXCR4, CYP1B1, DBNDD1, DCBLD1, DCC, DCT, DDB2, DDIT4L, DEF8, DLG2, DNAJC1, DNAJC15, DRAP1, DSC1, E2F1, ECHDC1, EDA, EDN1, EGF, EGFR, EIF1AD, EP300, EPB41, EPHA2, EPHB2, EPHX3, EPO, EPOR, ERBB2, ERBB3, ERBB4, ERCC1, ERCC2, ERCC3, ERCC4, ERCC5, ERCC6, ESR1, EWSR1, EZH2, F2RL1, F3, FAS, FASLG, FASN, FAT4, FBN1, FGF2, FHIP2A, FLACC1, FLT1, FN1, FOXP3, FTO, GAB2, GDF15, GLO1, GNA11, GNAQ, GOPC, GPAM, GPHA2, GRIN2A, GRM1, GRM3, GSTM1, HDAC2, HDAC6, HERC2, HGF, HIF1A, HIKESHI, HLA-A, HLA-B, HLA-C, HLA-DRB1, HLA-G, HOXA9, HOXB13, HOXD12, HPSE, HRAS, HS3ST5, HSP90AA1, HSPA1A, ICAM1, IFIH1, IFNA1, IFNA13, IFNA2, IFNA5, IFNB1, IFNG, IGF1, IL10, IL15, IL1A, IL1B, IL1RAPL1, IL2, IL24, IL4, IL6, INCENP, IQCH, IRF4, ITGA5, ITGAV, JAKMIP2, JMJD6, JUN, KDM1A, KDM4A, KDM4B, KDM4C, KDR, KHDRBS2, KISS1, KIT, KLLN, KLRB1, KLRK1, KRAS, L1CAM, LGALS3, LRP1B, LXN, MAGEA1, MAGEA3, MAGEC1, MAGED4, MAGED4B, MAP2K1, MAP2K2, MAP2K7, MAP3K5, MAP3K9, MAPK1, MAPK14, MAPK3, MAPK8, MBTPS2, MC1R, MCAM, MCL1, MDM2, MELTF, MET, MGMT, MIA, MICA, MITF, MLANA, MLH1, MLLT10, MMP1, MMP14, MMP2, MMP8, MMP9, MPST, MRE11, MRPL49, MSH2, MT-CO2, MTAP, MTOR, MTPAP, MX2, MYC, MYH7B, MYO1B, MYO7A, NBN, NCOA6, NDRG1, NEDD9, NF1, NF2, NFKB1, NFKBIE, NGFR, NME1, NOTCH1, NPAP1, NPPA, NRAS, NT5DC1, NT5E, NUS1, OCA2, PAK1, PALB2, PALLD, PARP1, PAX3, PAX4, PAX6, PCDHB8, PCNA, PDCD1, PDGFRA, PERP, PHF20, PHGDH, PIGU, PIK3CA, PIK3CB, PIK3CD, PIK3CG, PIP4K2A, PKMYT1, PLA2G6, PLAAT4, PLCB4, PLK1, PMEL, POLH, POMC, POT1, POU3F2, PPARD, PPARG, PPP1R14B, PPP6C, PRAME, PRDX2, PROM1, PRSS23, PTEN, PTER, PTGS2, PTK2B, PTPN11, PTPRK, PTPRO, QPCT, RAB8A, RAC1, RAC2, RAD50, RAD51, RAD51C, RAD51D, RAF1, RAI1, RALY, RANBP2, RAP1GAP, RASA2, RASSF1, RAX, REC8, RET, RFX6, RHOB, RIN1, RMDN2, RNF43, ROS1, RPP38, RPS3, RTL1, S100A1, S100A4, S100B, SAC3D1, SDCBP, SDHB, SDHC, SDHD, SEC23B, SETDB1, SF1, SF3B1, SGSM3, SIPA1, SIRT1, SLC15A2, SLC17A5, SLC25A45, SLC2A1, SLC35G2, SLC39A12, SLC45A2, SLC5A5, SLC6A11, SMAD4, SMARCA4, SMUG1, SNAPC5, SOX10, SPARC, SPATA33, SPP1, STAG2, STAT1, STAT3, STIP1, STK11, STN1, STX17, SUB1, SUZ12, SYK, SYT4, TAS2R60, TERF2IP, TERT, TET2, TFAP2A, TFPI2, TGFB1, THBS1, TIMP1, TLR4, TMEM132B, TNC, TNF, TNFRSF19, TNFSF10, TP53, TP73, TRAPPC1, TRPM1, TRPV3, TRRAP, TSPYL4, TYR, TYRP1, UBR4, UGT2B10, USP6NL, VCAM1, VDR, VEGFA, VEGFC, VGLL2, WDR74, WEE1, WFDC1, WNT5A, XPA, XPC, XRCC3, ZHX2, ZNF438, ZNF654, ZNF831

Column: Table6.XLSX-Sheet1-Unnamed_8; Table6.XLSX-Sheet1-Unnamed_16
Caption: Click here for additional data file
Genes (63): ABCB1, ABL1, AHR, AKT1, ALK, APEX1, ATM, AURKA, BCL2, BRAF, CAPN1, CDK2, CDK4, CHEK2, CYP1B1, EGFR, EP300, ERBB2, ERCC5, ESR1, HDAC2, HDAC6, HIF1A, HSP90AA1, HSPA1A, IL2, IL6, JUN, KDM1A, KDM4A, KDR, KIT, MAPK1, MAPK14, MAPK3, MAPK8, MCL1, MDM2, MET, MMP1, MMP2, MMP9, MTOR, NFKB1, NGFR, PARP1, PIK3CA, PIK3CB, PIK3CD, PIK3CG, PLK1, PPARG, PTGS2, PTPN11, RAF1, SIRT1, SYK, TERT, TLR4, TNF, TP53, VDR, WEE1

Column: Table3.XLSX-Sheet1-Unnamed_3
Caption: Click here for additional data file
Genes (468): ABAT, ABCB1, ABCC1, ABCG2, ABL1, ACACB, ACHE, ACP1, ACVR1, ACVR1B, ACVRL1, ADH1A, ADH1B, ADORA1, ADORA2A, ADORA2B, ADORA3, ADRA2A, ADRA2B, ADRA2C, ADRB1, ADRB2, AGPAT2, AGTR1, AHR, AKR1A1, AKR1B1, AKR1B10, AKR1C1, AKR1C2, AKR1C3, AKR1C4, AKT1, ALB, ALDH2, ALDH5A1, ALK, ALOX12, ALOX15, ALOX5, ALOX5AP, ALPG, ALPL, AMPD2, AMY1A, AOC3, APEX1, APP, AR, ARG1, ATM, ATP12A, AURKA, AURKB, AVPR1A, AVPR2, AXL, BACE1, BACE2, BAD, BCAT2, BCHE, BCL2, BCL2L1, BIRC5, BMPR1A, BMPR1B, BRAF, BRD4, BRD9, CA1, CA12, CA13, CA14, CA2, CA3, CA4, CA5A, CA5B, CA6, CA7, CA9, CALM1, CAMK2B, CAPN1, CBR1, CCR1, CCR4, CD38, CD81, CDC25A, CDC25B, CDC7, CDK1, CDK2, CDK4, CDK6, CDK7, CDK9, CES1, CES2, CFTR, CHEK1, CHEK2, CHRM2, CHRNA7, CLK1, CMA1, CNOT7, CNR1, CNR2, COMT, CPT1A, CRHR1, CSNK2A1, CTRB1, CTRC, CTSA, CTSG, CTSK, CTSS, CTSV, CXCR1, CXCR2, CYP11B1, CYP11B2, CYP17A1, CYP19A1, CYP1A1, CYP1B1, CYP2C19, CYP51A1, DAO, DAPK1, DBH, DHCR7, DHODH, DRD1, DRD2, DRD3, DRD4, DRD5, DUSP1, DUSP3, DYRK1A, DYRK1B, EDNRA, EDNRB, EGFR, EP300, EPHB4, EPHX1, ERBB2, ERCC5, ERN1, ESR1, ESR2, ESRRA, ESRRB, EZR, F10, F11, F13A1, F2, FAAH, FABP1, FABP3, FABP4, FABP5, FASN, FDFT1, FEN1, FFAR1, FGR, FLT3, FLT4, FUT7, FYN, G6PD, GAA, GABBR1, GCGR, GLO1, GLRA1, GLUL, GPBAR1, GPR35, GPR55, GPR84, GRIK1, GRIK2, GRIN2B, GRK6, GRM2, GRM5, GSK3A, GSK3B, GSR, GUSB, HCAR2, HCK, HDAC1, HDAC2, HDAC3, HDAC6, HIF1A, HIPK2, HMGCR, HSD11B1, HSD11B2, HSD17B1, HSD17B2, HSD17B3, HSF1, HSP90AA1, HSP90AB1, HSP90B1, HSPA1A, HTR2A, HTR2B, HTR2C, HTT, IDO1, IGF1R, IGFBP1, IGFBP2, IGFBP3, IGFBP4, IGFBP5, IGFBP6, IKBKB, IKBKE, IL2, IL6, INSR, IRAK4, JAK1, JAK2, JAK3, JUN, KCNA1, KCNA3, KCNA4, KCNA5, KCNMA1, KDM1A, KDM4A, KDM4C, KDM4D, KDM4E, KDM5A, KDM5B, KDM5C, KDR, KIF11, KISS1R, KIT, KLK5, KLK7, KLKB1, KNG1, LCK, LDHA, LDHB, LIG1, LIMK1, LRRK2, LTB4R, LYN, MAOA, MAOB, MAP3K14, MAP3K8, MAPK1, MAPK10, MAPK14, MAPK3, MAPK8, MAPK9, MAPT, MB, MCL1, MDM2, MDM4, MET, METAP2, MGAM, MGLL, MIF, MME, MMP1, MMP12, MMP13, MMP2, MMP3, MMP9, MPG, MPO, MTNR1A, MTNR1B, MTOR, MYLK, NAE1, NAT1, NEK2, NEK6, NFKB1, NGFR, NMUR2, NOS1, NOS2, NOX4, NPC1L1, NPY5R, NQO1, NQO2, NR1H2, NR1H3, NR1H4, NR1I3, NR3C1, NR3C2, NTRK1, NTRK2, NUAK1, NUDT1, OPRD1, OXTR, PARP1, PDE10A, PDE4B, PDE4D, PDE5A, PDE8B, PDGFRB, PDPK1, PFKFB3, PGR, PI4KB, PIK3CA, PIK3CB, PIK3CD, PIK3CG, PIK3R1, PIM1, PIM2, PIM3, PKN1, PLA2G1B, PLA2G2A, PLA2G4A, PLA2G7, PLAA, PLAT, PLAU, PLG, PLK1, PLK4, POLA1, POLB, PON1, PPARA, PPARD, PPARG, PREP, PRKACA, PRKCA, PRKCB, PRKCD, PRKCE, PRKCG, PRKCH, PRKCQ, PRKCZ, PRKD2, PRKDC, PRMT1, PSMB5, PTGDR, PTGDR2, PTGER1, PTGER2, PTGER3, PTGER4, PTGES, PTGFR, PTGIR, PTGS1, PTGS2, PTK2, PTK6, PTP4A3, PTPN1, PTPN11, PTPN2, PTPN22, PTPN6, PTPRC, PTPRF, PTPRS, PYGL, RAF1, RORA, RORC, RPS6KA3, S1PR2, SCD, SCN10A, SERPINA6, SERPINE1, SETD7, SHBG, SIGMAR1, SIRT1, SLC10A1, SLC10A2, SLC22A12, SLC22A6, SLC29A1, SLC5A1, SLC5A2, SLC6A2, SLC6A3, SLC6A4, SNCA, SORT1, SQLE, SRC, SRD5A1, SRD5A2, SREBF2, ST6GAL1, STK33, STS, SYK, TAAR1, TACR1, TACR2, TBXA2R, TBXAS1, TDP1, TEK, TERT, TGFBR1, TGM2, TLR4, TLR9, TNF, TNKS, TNKS2, TNNI3K, TOP1, TOP2A, TP53, TPMT, TRPA1, TRPV1, TTR, TYK2, TYMS, TYR, UBLCP1, UGT2B7, VCP, VDR, WEE1, XDH, ZAP70
